Gene lists read by software from the paper's tables and supplementary files (Rummagene). Names were converted to human gene symbols, whatever the organism studied; row order is not kept.

Genes (81): APC, B2M, BRMS1, CCL7, CD44, CD82, CDH1, CDH11, CDH6, CDKN2A, CHD4, CST7, CTBP1, CTNNA1, CTSK, CTSL, CXCR2, CXCR4, DENR, EPHB2, ETV4, EWSR1, FGFR4, FLT4, FN1, FXYD5, GAPDH, GNRH1, HGF, HPRT1, HPSE, IGF1, IL18, IL1B, ITGA7, ITGB3, KISS1, KISS1R, KRAS, MCAM, MDM2, MET, METAP2, MGAT5, MMP10, MMP11, MMP13, MMP2, MMP3, MMP7, MMP9, MTA1, MTSS1, MYC, MYCL, NF2, NME1, NME2, NME4, NR4A3, PLAUR, PNN, PTEN, RB1, RORB, RPL13A, RPSA, SET, SMAD2, SMAD4, SRC, SSTR2, SYK, TCF20, TIMP2, TIMP3, TIMP4, TNFSF10, TP53, TSHR, VEGFA
Column: bjc201452x5.xls-Sheet1-Unnamed_1
Caption: Click here for additional data file

Paper: PMC3974079
